Paper: PMC13593660
Source: Rummagene, which extracts columns of genes from supplementary tables. Genes are given as human symbols even where the study used another organism, and not in the table's order.

Column: 210_2026_5551_MOESM1_ESM.docx-9-Supplemental_Table_10_Primers_used_for_qRT-PCR_analysis
Genes (6): BAX, BCL2, CASP3, CASP8, CASP9, GAPDH
